Paper: PMC11352184
Gene lists read by software from the paper's tables and supplementary files (Rummagene). Names were converted to human gene symbols, whatever the organism studied; row order is not kept.

Column: biomedicines-12-01921.nxml-Table_3-Unnamed_7
Genes (13): FGD1 S1PR3 GFRA1 PANX1 CHEK1 RIPK1 CAV1 ID1 TIMM13 SOX6 FOXP1 STAT3 KIF18B

Column: biomedicines-12-01921.nxml-Table_4-Unnamed_8
Genes (8): IGF2BP3 CXCR4 ROCK2 ID1 LPAR1 PORCN IGFBP5 TRIM7
